Paper: PMC9316520
Source: Rummagene, which extracts columns of genes from supplementary tables. Genes are given as human symbols even where the study used another organism, and not in the table's order.

Column: life-12-01077.nxml--Gene
Caption: for use in real-time quantitative polymerase chain reaction (PCR) were designed for the experiment (**Table A1**)  Primer Design for RT-qPCRNR3C1GRIA2SLC1A2Ryr2PLCH2CACNB2CACNA1BCACNA1CCAM2KASNAP25SynaptophysinLSAMPNTMMBTPS1PRNP1CycAYwhaz
Genes (11): CACNB2, MBTPS1, SNAP25, NTM, PLCH2, LSAMP, GRIA2, CACNA1C, CACNA1B, SLC1A2, NR3C1
